Paper: PMC4432600 (part 3 of 4)
Gene lists read by software from the paper's tables and supplementary files (Rummagene). Names were converted to human gene symbols, whatever the organism studied; row order is not kept.

Column: ncomms8000-s2.xls-Table_5-Unnamed_1
Caption: Supplementary DatasetSupplementary dataset tables
Genes (1070): TASOR, RPL36AL, TCN1, SNX10, ARPP19, CDC14A, CSNK1D, IMPA2, AKR7A3, CYBB, SLC38A10, RPP14, ADISSP, GTF2H1, TRIP12, PTPN18, ZNF764, CREBZF, RRM1, TFEC, LRRC59, HNRNPH3, RPS6, CFL1, PPP6R3, IL21R, ZBTB17, PIK3IP1, WDTC1, EEF2, PRDX4, SCFD1, COPB1, CGGBP1, GSN, BABAM1, CXCL3, FKBP11, STK26, TBXAS1, RNF4, GTPBP2, ACADVL, PRMT2, ZFP36, MS4A3, CCL7, MTR, NKTR, CALCOCO1, CDC37L1, MED4, PRDX1, USP4, KIDINS220, PYGL, CCS, GALNT2, AKR7A2, SELPLG, SIGLEC7, RABGGTB, HDDC2, RSRP1, CDC40, SAC3D1, SINHCAF, PCIF1, IL13RA1, HNRNPA1, VAMP8, CD53, SNU13, ADCK2, ECHS1, S100P, CNP, P2RX5, CTBP1, NDUFB2, TOM1, CORO1B, HBS1L, U2SURP, SLC38A1, CDK2AP2, MAST3, TERF1, GFUS, RANBP3, DSTYK, IDS, HS1BP3, CHMP2A, PCNA, FAM50A, SERPINB8, RNASE6, CREM, WDR26, RTL8C, NCOR1, CYTIP, SORD, CZIB, ABCG1, PRKCSH, ELF3, ADNP, PTGES, PARP6, SPAG9, HAT1, MCCC1, SMARCC1, KIF1B, TBC1D9, ZNF410, PSMB1, MPV17, SMAD4, DYSF, RAB21, SIRPB1, CD22, HERC1, UBE2B, DYNLT3, HEMK1, STK16, BIN3, MRPS10, NUCKS1, GAA, PAK3, JOSD1, ITPA, GSDMD, KIF3A, DAD1, SDF4, ATP2B4, LPGAT1, LANCL2, LCP1, TMEM168, KLF10, GMPR2, ANKRD12, SYNCRIP, POLR2E, KPTN, FERRY3, ZFP36L2, CAPNS1, RFC1, EIF4E, PHC1, GRN, TPT1, IQCE, TMEM87A, STK17A, RGS19, CYLD, DOP1B, ARFGEF2, CD1C, HSPA13, PIK3CA, MNDA, CENPC, TSPO, SNRNP25, ZZEF1, MAPRE2, ENTPD1, TRIM6, CPSF1, RTF2, VPS26A, CYB5R1, CLIC3, MEA1, RAB5IF, ARRB1, TOMM20, PYCARD, TUFT1, RPS6KB1, CDV3, PPP1CA, PCM1, FTH1, RAD9A, DPEP2, LRRC40, IFFO1, LZTR1, RAP1GDS1, VPS35, SEC24B, MEGF9, ANAPC5, LSM8, MID1IP1, PLK3, SRM, SNW1, LILRA1, SRD5A1, CSDE1, SLC25A11, RBCK1, EDC4, GNL2, YIF1A, FAM8A1, BAIAP3, SLC23A2, LZTS3, FASN, NQO2, SLC9D1, NOTCH2, PGRMC2, HIGD2A, STX3, AAK1, UBR2, TMEM164, ACP6, DHX9, POP5, SCNN1A, WDR43, ITFG1, MSMO1, UBA1, PCBD1, POLR2B, NUP43, PFN1, BRD1, CHMP3, PUM1, SKP1, PGLS, ARHGEF40, BANK1, HEXB, PER2, NUCB1, HMGCR, STAM, KIF22, CERS2, EIF3M, CAPZB, RPN2, SSB, RPL4, PSMD11, HSD17B4, ATP13A3, LMBR1L, ITGAL, SMAD2, ADAM19, GGPS1, SRSF4, NEDD8, DBI, AHCY, CBFB, POGK, HAL, SDC4, EIF3J, OBI1, KLRF1, DHX15, NR3C1, HK3, RNF167, SEC31A, CAPZA1, PANK2, RPS6KA1, TRAT1, IKZF5, ABRAXAS2, CCR7, CAMP, USP16, GNPTAB, SLC11A2, SLC2A3, ZBTB11, MIIP, CORO7-PAM16, SMARCA4, DCTN6, FOSL2, SAMM50, FIBP, CCT6B, GOSR1, PRKCB, AP4S1, HIVEP1, KMO, MCTS2, SUPV3L1, ALG8, RPL11, CRY1, CGRRF1, ATXN7, TPD52, SLC7A7, TANK, DAPP1, TBC1D15, ROCK2, FBXW2, SEPTIN2, ESYT1, GLG1, CHCHD3, FTL, CANX, CD33, CLC, WAPL, FMR1, RLF, ANP32E, G3BP2, HNRNPD, PUM2, ELL2, CASP1, CALM3, CYP4F22, SDCBP, SPOCK2, STX10, CBX1, MSRB2, PARN, LAMTOR3, TMF1, CHORDC1, ERCC1, MYOD1, ACYP1, RINT1, DHPS, LMNA, CAMK1, SART3, DPM1, SMC4, ZNF451, EFL1, ANKRD10, CXCR4, TBCB, ADA2, UBE4A, ADGRE3, IDH1, KPNB1, FCER2, TFDP2, GATD3, TIMM8B, EIF2B1, ATP2B1, PKM, ERI3, PTPN7, CTSH, LPXN, RNPEPL1, NHERF1, ITGA4, STK38, TLK2, CTNS, NDST2, MAP4K3, TUBB4A, MTSS1, YY1AP1, PHF3, TMCO6, TAF1D, CYB5R4, PIGF, KHDC4, RGPD5, LGALS9, CNN2, ULK2, RER1, LTA4H, PPIG, PILRA, GPS2, RIPOR2, PNOC, PAM, RANBP2, HHEX, SCAF11, RUSF1, ZYX, PADI4, MRPL9, ADGRE1, TIAL1, MACROH2A1, POLD4, TACC1, PHB1, MSN, SFPQ, MAT2A, LUC7L3, PRDX3, SLC19A1, DTYMK, OCEL1, BZW2, FCGR3B, PPP2R5C, CHD1, SMCHD1, G6PD, HYOU1, DUSP4, GABPB1, GABARAPL2, LRPPRC, AOAH, HTATIP2, VMP1, HECA, CD160, ALG6, TAPBPL, HSPA9, SPAG5, ARMC8, TADA3, RNMT, STAB1, RPL24, ACLY, RNF138, RANBP9, CNOT8, PITPNA, ICAM3, ARIH1, WDR77, GNA15, TFG, SREBF1, SSBP1, TNFAIP3, NCF2, CAPN3, PAPSS1, SYF2, CYB5A, EIF4G3, LY96, CD36, SP100, SYNJ1, PEX19, ANXA5, GABARAPL1, TCERG1, CLEC16A, RUSC1, PPT1, DUSP22, SFMBT1, TAF11, PLAC8, ZNF331, ARL8B, CAND1, MAPKAP1, EIPR1, OAS3, STN1, BIN2, TMEM62, TMEM109, HSF2, MTMR11, TAF10, MYD88, OAS2, SWAP70, RTN1, NET1, MRPL39, ARF3, ZFP64, NCF4, LAIR1, CAD, SOS1, FAHD2A, BTBD1, DECR1, UBAP2L, LYPLA1, NRF1, PSMD9, SIPA1L3, SLC7A5, PPP1R16B, RAC2, LARP4B, PEX2, LAMTOR2, CCDC47, DERA, CD300A, LARP7, GOLM1, ATAD2, ECD, MEN1, FAM13B, DEGS1, SARAF, MGST3, DCXR, CYBA, AP2S1, SNX17, ERCC5, DUSP11, RXYLT1, SDHA, SRRT, RPS13, ZNF274, POLR2F, PRPSAP2, RCN2, AHCYL1, UBE3C, IL32, RPP30, LTF, UBR5, MTCH2, CAT, EEF1B2, TMEM230, NDUFB5, HSP90AA1, DHRS3, DOCK2, GNL3, API5, FCGR2A, ALDH1A1, NDUFA3, SUB1, RORA, GTF3C3, STK4, ROCK1, MFAP1, PTPRA, HDLBP, ITGB1BP1, TMEM126B, PSD4, CEBPZ, PRPF3, PRMT5, ASF1A, CDK5, CARS2, PRCP, RAB8A, GALNS, CSRP1, KIAA0930, ODR4, RPLP0, PPP1R12A, PUM3, FAR2, ETHE1, CFP, SRP54, TP53, GATA3, SPCS1, TM6SF1, TCP1, TNFSF13, JAK2, SPG21, KLHL7, MATR3, PDGFD, SUMO1, MRPS22, NAPG, LAMP2, BLNK, NBN, STUB1, BMS1, PDE4C, USP14, USO1, CNBP, TOP2B, TMEM176B, S100A12, MORF4L2, TMEM165, C1RL, MYH9, COX11, PSME4, CLINT1, DYRK1A, SLC33A1, AUH, NDRG1, ALG13, UNC50, GNS, ARPC5, CETN2, TMEM147, CYTH1, TNFRSF21, RPL37, EIF1, PEA15, RARA, WDR13, FADS2, TAF4, TRIM14, PPOX, WASHC3, SART1, ALOX5, ABCA1, NME1-NME2, CD72, USP8, NUP58, RSAD1, POU2AF1, PFDN2, GTPBP4, ARID4B, ARHGAP1, SEC62, LAPTM5, USP3, AQR, PHKB, CFAP20, UGP2, RAB4B, PNISR, CORO1A, HSDL2, HBP1, PLIN2, CHI3L1, ARFGEF1, POLR2G, WTAP, CHMP2B, GDI2, TMEM39B, ANTKMT, WRN, TDG, GOT2, PRPSAP1, UPF3A, CACNA2D3, CUL2, M6PR, HCK, SLPI, OS9, INTS13, IL6ST, AGTPBP1, UCP2, PEPD, FBXO21, MRPL48, RNF125, UQCRC1, EMP1, ANXA7, ITGB7, USP36, CCNH, JARID2, NOAZFP, TPP2, RCAN1, NFU1, CCNC, BCL2, PDE6D, CD74, PEX11B, ATP5F1D, HIPK1, SIDT2, PDIA6, MADD, FCER1G, KLF2, ADAM17, FAM149B1, LIPA, NREP, SPDYA, LUC7L2, UBE3A, KIN, SKIC8, TNPO1, PPID, KLHL24, IRF3, THUMPD2, NIT1, TBC1D5, CSE1L, CREBL2, EEIG1, RPL22, PTEN, RNF114, FGL2, CLPX, HIKESHI, RCOR3, MMP25, IQGAP1, CFDP1, SQSTM1, ITM2A, EML4, KIAA0513, ZC3H4, PON2, MED6, BRPF1, SREK1, CIRSR, RAB22A, WDR45B, IFITM3, PTBP2, ATP13A2, ABCA7, TYMP, DCLRE1C, ITCH, AREL1, NIPBL, ST3GAL5, CDK11A, KRIT1, DNASE1L1, ID1, CYB561D2, ADCY7, KXD1, SPG11, LY75, SMN1, SHOC2, STAT4, SCCPDH, FOXO1, NUP98, WIPI2, S1PR1, ZCCHC10, TAX1BP1, UBAP1, HADH, RBPJ, GPR183, ATF2, CTCF, BTK, BDH2, NPFF, BCL11A, MTMR12, TFE3, CLEC4A, THOC1, BUB3, RAB35, RNASET2, RASSF4, ZNF217, ABCB1, TFCP2, ZNF318, MCCC2, PLOD3, POLDIP2, DFFB, PPM1B, WBP1L, HDAC9, LSM4, RAB33A, ME2, CLNS1A, USP34, DRAP1, MFN1, PPA2, UBE2L6, UNC45A, HAUS4, TBC1D24, KRCC1, LAT2, OGG1, MTHFD1, ICOS, IGFLR1, LEPROTL1, BCL2L13, PPP1R7, STAT2, SAP30BP, CAPN2, BST2, TPST2, SNIP1, NADK, BTG1, CX3CR1, STRAP, FGR, SYK, CRISPLD2, GGCT, CPQ, HPSE, TP53BP2, CUL3, RIDA, ATG2A, TAF2, SAMSN1, BLVRA, RPS6KA4, DICER1, ARPC1B, RAB11FIP2, TNFAIP8, KDM6A, SAR1A, USP9X, ALG9, DLD, NFE2L2, SLC35E1, TFRC, POLR3E, RALBP1, ABI1, YTHDC2, CLTC, PTS, CARD8, PPP3CB, DGLUCY, ATXN10, SCLY, R3HDM1, CAPG, NRDC, CEMIP2, MCM6, FAM111A, PSMC6, SNAPC1, FCHSD2, TRAPPC12, HIF1A, ANAPC10, TMEM14A, CGB2, RBM38, RNF38, HLTF, BICRAL, PTDSS1, PRR11, PMS1, SERINC3, KDELR2, VPS45, DPYSL2, GNB1, NR2C1, IVNS1ABP, GTF2B, OGDH, ZSCAN18, CDC25B, FAM193A, PCNP, CDC16, RB1CC1, CDKN1B, CAMKK2, QDPR, RCN3, LY86, SMCO4, KLHDC2, BMAL1, ROGDI, PHTF1, CSK, EFCAB14, PHF20, RAB32, NOP14, PKP4, HOPX, ZNHIT6, TCTA, ING4, SRSF11, GCDH, TNFRSF10C, CCT2, WAS, BANF1, FLI1, ATP6V0E1, SAE1, C11orf21, MED23, ZFC3H1, IFNGR1, MED7, SMARCE1, MTF2, ADNP2, METTL3, MSH6, PSME2, STAT6, PLCB2, S100A11, TSC2, MVP, NAA50, TTC31, BUD23, CLEC2B, CAP1, VASP, HSD17B10, IL2RG, ECPAS, DNAJB1, AKR1A1, DPAGT1, CPA3, GZMA, SC5D, FIG4, AIM2, RNASE2, SLC35A3, TGDS, ITGAM, PMPCB, GLB1, WDR48, CTDSP1, RBMX2, POLA1, C17orf75, CD300C, SHFL, SMC6, GMEB2, KDM2A, MFF, MXI1, MARCHF6, NUP54, OAS1, SDHC, YWHAQ, SRI, CHKA, MTARC2, SMARCAL1, RALB, ABT1, POLR2D, CTBP2, OPN3, LYST, MMUT, ARHGDIA, SENP6, FFAR2, FZR1, MEF2D, GLIPR1, NPL, TMEM59, CDA, TTLL5, HIF1AN, PRRC2C, FLOT2, H2AZ2, CCND2, RGS14, CRY2, PSMD5, TPP1, NPEPPS, GARS1, ZEB1, IL23A, COMMD4, KRT23, CTSW, MFNG, THBS1, HPS1, SNX4, CKS1B, RAB5A

Column: ncomms8000-s2.xls-Table_6-Unnamed_1
Caption: Supplementary DatasetSupplementary dataset tables
Genes (675): SAR1A, S100A8, KIAA0930, ACADM, CBX1, AHCYL1, IGFBP7, ZNF692, MAP4, MICU1, MYL6, HEXB, COMMD10, PILRA, DOCK2, APBB1IP, NTHL1, TNFSF13, DNAJB1, MOB1A, RANBP9, RAB21, PRDM4, FOXJ2, RGS14, ARIH1, ACOT13, WDR48, BAG3, HECA, GDI2, TACC1, MCM6, VAPB, AUH, RASSF4, NECAP1, CAND1, CITED2, SRSF1, PTPRA, SEMA4C, GUK1, PRCP, CD33, ADPRM, NPL, MTMR9, LILRA1, IFFO1, RRAS, HIKESHI, GMPPA, PIK3IP1, ETF1, UBAP2L, MARF1, CCNG1, TGS1, USF2, BST2, GCHFR, ADA2, FKBP11, SNIP1, EFL1, POLR2E, PSME4, MAP2K6, PLXNC1, OAZ1, MAU2, NIT1, GABPB1, WDR77, CD40LG, FOXO1, SH3BGRL, RB1CC1, CDC16, PRDX3, KLF3, CASP1, CDC37L1, TRIP4, HBP1, LILRB1, HCCS, PPP2R5C, NT5E, LEPROTL1, SPEN, ACYP1, GLIPR1, TFDP2, EIF2AK3, ABCG1, GORASP2, RER1, ETFA, FZR1, SRRT, PYGL, SRSF4, RSU1, FBXW2, ATRX, ZNF764, TNKS2, STRAP, MCTP1, APPBP2, MFAP1, SEC63, SLA, SYF2, IDH1, COPS4, MBD1, SORD, PPP1CA, FLI1, PPP1R8, USP8, ACAA1, CWF19L1, VAMP8, CFDP1, EDC4, RCOR3, KDM5A, HCK, RNF4, ADCY7, GMFG, CD53, DUSP11, ZC3H14, PROSER1, CCDC91, SNRPB, SUPT6H, GCC2, PUM1, STAU1, TENT4A, DCTN5, CLEC4A, PTP4A1, CAMKK2, APEX1, ARAF, RANBP2, GOLGA7, PRDX6, LSM4, STAT6, TMEM183A, SEPTIN11, THYN1, COMMD4, JAK2, IDS, GMPR2, CPPED1, ANKRD12, NADK, NRDC, SERF2, PDE6D, CHD8, FAM111A, DEDD, KHNYN, LUC7L2, DYNLL1, CREBL2, SPIDR, ALG9, CCT6B, BLNK, HTATIP2, ZNF410, PRDM2, AKR7A2, SERPINB8, ATP6V1D, SIRT1, LYST, KDM6A, ARHGDIB, HK3, SMAD3, THOC1, NOTCH2, EML4, PPM1A, TMEM165, JARID2, TBCB, VPS37B, CASP3, RTN1, SPOCK2, KDM3B, HNRNPUL1, ZNF451, PSMD5, ESS2, MAPKAP1, ALOX5, RELB, SYNGR3, ST13, MAEA, ZNF274, USP1, SEC24B, DHCR7, CX3CR1, SORT1, PPM1B, GRN, MTCH1, ITGB2, SLC66A2, SAP130, CAPN1, ABHD10, TBXAS1, NOL9, NSMF, IGSF6, NFRKB, SC5D, ATP6V0E1, PIN4, CYB5A, BST1, GATD3, BANF1, NREP, NUP205, ADNP, SFMBT1, HNRNPA2B1, DUSP22, USP16, KDM5B, WBP11, PMS1, RRAGA, NR1H2, ADRM1, GTF2H1, YTHDC2, PCIF1, DELE1, CARS2, TRIM62, CTNNA1, DKC1, ELK1, ANXA5, SLC7A5, MTHFD1, BUB3, VKORC1, ARPC1B, WDR70, PABPC4, SIGLEC7, RNASEH2A, SART3, COX7C, GSPT1, BIN2, MSRB2, CDK11A, BTN3A3, TIAL1, MALT1, USP20, RNF10, FCGR2B, PLAC8, POLD2, ACTR3, NPAT, HERC1, RNF38, WDR55, ATP5F1C, DERA, RMC1, BCS1L, RRP8, JUNB, DAB2, WIPI2, SERINC3, HIVEP1, VPS45, CTSS, MYD88, APIP, IQGAP1, TSG101, UBA1, ZFP36L2, ARPP19, APPL2, PDIA5, LZTS3, PTPN7, EIF4G3, MDH2, ATG2A, ARHGDIA, FAM162A, SMURF2, PSMD11, C1RL, NUP58, NCKAP1L, VPS26A, OAS1, RAPGEF2, SYK, POLR2B, DUT, NAA16, OPN3, ZEB1, WBP1L, RPP40, CHD1, CACNA2D3, AQR, MFSD1, SPTLC2, CERK, STAT4, RAP1GDS1, RREB1, TOM1, SMC1A, NDUFB2, PPP6C, ZNF586, FBXW4, CASKIN1, VPS41, ANP32B, SLC20A1, TFEC, HDAC9, PSME2, CSNK1D, NDST2, MCTS2, HPSE, HNRNPD, PANK2, ZZEF1, NFYC, G3BP2, YIF1A, PPP1R7, TRAT1, SNX10, CBFA2T3, HSD17B4, WDR37, ERCC8, DAD1, GLB1, DGLUCY, DYNLT3, GZMA, RNASE6, NQO2, S100A9, SMARCD1, AZIN1, UBE3A, HS1BP3, PDIA6, NDUFB5, STX10, CD160, CDKN1B, HEBP2, DMXL2, MDC1, MZT2B, CYBA, EEIG1, MXI1, CDK2AP2, ATXN10, YWHAB, CREM, ABCA1, CAPG, KMT5B, FGL2, RBM15, ASGR1, USPL1, DHX15, SUPT7L, ZNF821, GGA2, LPGAT1, GID8, FIG4, BMAL1, UBE2A, CYLD, MYOF, ME2, ARPC5, CCNB1IP1, SP100, RNMT, LSR, CD101, RETSAT, PIGF, SMPD4, PHB1, STAMBP, FBXO21, ARL8B, INPP5K, UBE2L6, RAB33A, AOAH, CHD7, TNFSF10, DNAJB2, GPSM2, MACROH2A1, ACTB, HDLBP, RPN2, ADNP2, MYL12A, GNL3, IFT27, ENTPD1, PID1, SCML1, DBI, MECP2, RGS19, RGPD5, GTF3C1, TMEM168, PAK3, TASOR, JOSD1, MORF4L2, USP36, DNAJC13, ATP6V1C1, UBR5, ABRAXAS2, RHEB, ATP2B4, CYTH1, RUNX3, SCP2, SREK1, FCGR1A, FMO5, ZNF212, TMCO6, SF3A2, TRMT11, AMFR, TRIM44, PRDX1, EIF1B, RLF, POLR3E, DYRK1A, ARRB1, CTBP2, CRY1, RAB32, SLCO4A1, RRM1, CDC27, GALC, SEPTIN7, CLEC10A, GYPC, DHRS3, PDLIM5, TAPBPL, SEC61A2, SETD1B, PHF1, CD300A, PHF20, OSTF1, SLC25A38, CGGBP1, RPN1, PTBP2, FCGR3B, HSF2, GNS, CEMIP2, EAPP, AVPI1, CD52, SINHCAF, GGA1, STYXL1, TYMP, RBCK1, MEGF9, PPP3CB, SQOR, USP11, RSRP1, RAC2, POLE3, ECHS1, GALNT7, RAB22A, LMBR1L, RCAN1, APBA2, PRPSAP1, SLC38A10, HSPA9, FBXO3, ALKBH1, UBAP1, SKP1, AIM2, BRD1, KMO, POLR2D, BECN1, SKIC8, WDR26, NUP98, MAT2A, MARCHF6, CYBB, CD300C, EXOSC5, COX4I1, GMEB2, PDIA4, TBC1D15, AREL1, ULK2, PER2, B4GALT3, UPF1, CAPZB, CAMK1, DPH1, ITM2A, TMEM62, IMPA2, STK17A, FDFT1, DPAGT1, FDPS, DAPP1, FAM32A, ADAM10, ADISSP, OAS3, SLC35A5, CHMP2A, KLHL24, RORA, LARP4B, ZBTB5, PPP1R16B, LILRB2, PHKB, GAS7, USP14, FYB1, VCAN, ITGAL, MAPKAPK2, TRIM5, COPB1, RBM38, CAT, TST, DPYSL2, CAP1, KLHL7, HNMT, LAT2, RMND5B, CGRRF1, ENOX2, HADH, TTC19, SAC3D1, NDUFB8, RELA, TIMM8B, TMEM126B, MSN, FYN, TM6SF1, ELF3, DECR1, CD1C, CHCHD7, SNU13, ECHDC1, M6PR, IL2RG, SECTM1, PARP6, SLC2A6, PCM1, SLC25A11, SFSWAP, ATXN7, CBLB, CORO7-PAM16, GNAS, CD36, KLHDC2, MRPL9, PEA15, PRPS1, LY96, SLC23A2, PYCARD, CTSC, ARPC3, SPCS3, LMAN2, POP5, UQCRC1, NUP153, ALDH1A1, TRIM14, H2AZ2, DCTN6, ADGRE2, GOLGA8A, MTSS1, RASA1, IQGAP2, PHF3, RSRC2, PRPF4, CDKN2AIP, CAMLG, BRAP, SP2, SF1, KCTD5, CHCHD3, TJAP1, ELMO2, SRRM1, FKBP3

Column: ncomms8000-s2.xls-Table_7-Unnamed_1
Caption: Supplementary DatasetSupplementary dataset tables
Genes (366): FYB1, DLG1, CD52, KDM5A, RTN1, SON, ACYP1, EIF5, PER2, PTDSS1, ACAT2, MBD4, ATP2B4, STAU1, MARCHF6, CPD, POLR2C, LMBRD1, ARPP19, DKC1, HERC1, PARP6, BMAL1, GLIPR1, SFMBT1, IFRD1, SLC12A6, KPNB1, CPSF7, GUSB, NDRG1, POLR2B, SYNCRIP, PELI2, TMBIM4, HERC4, AQR, TXNL1, RAP2A, NUP210, PSME3, RIPOR2, POP5, TIMP1, YIF1A, IL10RA, KLRF1, CREBL2, DUT, ABCA1, PABPC4, B3GNT2, SNX6, EPHX2, DYNLL1, RSU1, INPP4A, ANKRD27, NMT1, LPGAT1, BLNK, MAT2A, COX4I1, MGAT1, FDFT1, KIAA0930, ZNF562, NDUFA9, TSG101, ZNF410, NR4A2, CARD8, RBM42, M6PR, DEDD, RBL2, PMF1, UIMC1, HSP90B1, RALBP1, MTMR12, PIBF1, NFIC, PROSER1, TNPO1, GADD45B, BCL2, OAZ1, WASHC4, MRPL16, IFNAR2, GABARAPL2, ADAM17, NDST2, FKBP3, DDX39A, RAB21, ATRX, RNF19A, CD36, RABL2B, TRIM44, GOLGA3, ZYX, SINHCAF, FGL2, PRPSAP1, GGA2, DECR1, ACTB, DNM1L, TMEM131L, GOLGA2, GRK2, MFN2, COIL, DUSP1, SSB, CD164, ARL8B, OSTF1, SLC35B1, CACNA2D3, GATAD2A, GOLGA8A, ALKBH1, MAPRE2, CAMKK2, CORO7-PAM16, SUPT6H, SMAD3, SAP130, PMS1, TIMM9, CD1C, ZFC3H1, AKR7A2, CHD4, NT5E, KDM5B, ID2, RER1, KRIT1, TGFBRAP1, RSRP1, LDLR, ABRAXAS2, RASA1, SKP1, SUCLG1, FAM111A, MOB1A, STAT5B, CDC16, RAF1, THUMPD1, LUC7L3, CIAPIN1, TMEM165, SRPK2, ALDH6A1, SERINC3, MBNL1, PCIF1, TFEC, PRDX2, SPEN, SMC3, APEX1, RERE, MAPKAPK2, NADK, GZMA, SUPT7L, MAP9, TSPAN14, DICER1, ATF7IP2, NUP98, ALG5, PHB1, ADNP2, ST13, SNAP23, UBC, SETDB1, SMOX, STRN4, ZNG1E, PRPF4, LEPROTL1, RCOR3, HNRNPUL1, CLCN3, PAK3, PIAS2, RETREG2, BECN1, PDE6D, DNAJC13, NOP53, BCLAF1, GORASP2, ATP6V1E1, SART1, LYZ, SMG7, RREB1, CCP110, TMEM168, UBXN1, PPP1R16B, HIKESHI, POLR2D, ITGA4, PHLPP1, CCDC91, LIMS1, GABPB1, PLXNC1, VPS26A, HNRNPR, GID8, PIGF, SUPT16H, LARP4B, ESF1, WDR70, WIPI2, KAT2B, MADD, RNF4, IDS, MYLIP, DPYSL2, AUH, MYL6, SOS1, KLF13, PDE4A, SRRM1, SEC63, COX7A2L, CYLD, WDR26, S100A9, ZNF212, RAC2, ZDHHC3, DERA, PIGT, ZEB1, IGSF6, GNS, UBE4B, GLG1, PAFAH1B1, CCT6B, TRAFD1, SRSF1, OXA1L, CDS2, ZNF629, EIF4G3, KLHL7, FDPS, IFNG, STX8, AREL1, RRP8, TACC1, NMRK1, ACTR3, ADAM10, DPH1, SEC61A2, VCAN, PPP6C, MIOS, ZZEF1, MACROH2A1, TWF1, NCOA3, PYROXD1, LSM4, ID1, EIF4G1, NDUFB2, RIOX1, BPTF, UGCG, PHKB, YBX1, ACVR1, UTRN, FIG4, GZMK, OSTM1, ADCY7, TMBIM6, RNF114, ZFAND3, MED21, CTDP1, PMAIP1, KLF3, IQGAP1, TSPAN3, ANAPC5, GAB2, ATP5F1B, MACF1, FCGR3B, MCM6, PRMT2, PDLIM5, KRCC1, ATM, IDH3A, STARD7, RUNX3, TMEM87A, HSP90AA1, YWHAB, ALG9, FLI1, TAX1BP1, LYST, RNF113A, BTN3A3, PTPRC, TFCP2, CS, LRRFIP1, TRIM14, STK38, SMAD2, NPL, CEP57, ADD3, HSP90AB1, DGLUCY, RGS14, ATG13, SMARCA2, SAR1A, SF1, ZNF638, HNRNPA2B1, ZBTB43, COMMD4, PPP1R8, JARID2, SF3A2, USO1, TPD52, FXR1, GIT2, ARG2, SF3B1, CBX1, EZH2, DTX4, TBC1D5, RAB33A, USP25

Column: ncomms8000-s2.xls-Table_8-Unnamed_1
Caption: Supplementary DatasetSupplementary dataset tables
Genes (55): CDKN1C, PRKCB, ADD3, SEC31A, SNTB2, VCAN, AKIRIN2, DNAJA2, ATM, ROCK1, TMEM183A, ARID1A, CALM3, ANXA7, TAOK3, MAP4K2, DGKZ, CNOT8, SAFB2, EHD2, ABI1, ADIPOR1, MFAP1, RBMS1, DARS1, DRAP1, BTN3A3, WAS, TRIM44, ERAP2, ADAT1, PLPPR1, CREB1, TMBIM6, UCP2, PPP3CB, CLTC, CRBN, TANK, GATA3, GALNS, CYBB, CCNT2, HNRNPL, SETD5, ACTN4, NUTF2, JADE1, CD22, NUP98, ATP2A3, DEPP1, DPP8, DDX39A, ASXL2

Column: ncomms8000-s2.xls-Table_9-Table_9_-_Common_seasonal_genes_between_BABYDIET_T1D_Australian_USA_and_UK_Ireland_datasets
Caption: Supplementary DatasetSupplementary dataset tables
Genes (144): MSRB2, TRIM44, UBR5, LPGAT1, RREB1, TAX1BP1, SLC38A10, MCM6, MECP2, SLA, FZR1, LILRA1, TASOR, STRAP, PIK3IP1, RUNX3, RAC2, KLHDC2, AREL1, CSNK1D, NTHL1, ABRAXAS2, PMS1, AKR7A2, TBC1D9, DPAGT1, BCL2, RCAN1, KDM5A, AQR, IGSF6, OSTF1, PARP6, CCT6B, BRAP, SFMBT1, LEPROTL1, HECA, NDST2, TLK2, ZNF692, SUPT16H, STAU1, DHRS3, PER2, TMEM230, SNW1, KLHL7, APPBP2, ZEB1, CD36, NADK, GMEB2, ZNF451, RNF4, BMAL1, ENOX2, HERC1, RARA, ARPP19, BLNK, PHKB, TAPBPL, RTN1, FLI1, PILRA, SPG11, MARCHF6, LYST, TMEM62, PSD4, TBC1D15, GCC2, NRDC, ALDH1A1, UBE3A, CD1C, HK3, ZNF212, CTBP2, TP53BP2, VAPB, RER1, CYLD, SSBP1, ARL8B, HIVEP1, ADCY7, RRP8, ZFP64, WAPL, SYF2, ULK2, CUL3, SMPD4, SPOCK2, PSME4, OAS1, RORA, PPP1R16B, RCOR3, ZZEF1, ITGA4, DCTN6, VPS26A, MAT2A, PPP6C, POLR2B, ATP6V1E1, OPN3, RASSF4, RASA1, TNFRSF10C, HERC4, STYXL1, YIF1A, CARD8, PPP3CB, DGLUCY, DPYSL2, DLD, RAB33A, DYNLL1, NDUFB2, OAS2, POLR2E, IL2RG, BECN1, CPPED1, NT5E, RSRP1, TTLL5, PYGL, ALG9, BRD1, S100A9, NUP98, TFDP2, WDR26, GLIPR1, RGS14, ARIH1, PSMD5, TBXAS1

Column: ncomms8000-s2.xls-Table_9-Unnamed_3
Caption: Supplementary DatasetSupplementary dataset tables
Genes (146): GCC2, FZR1, HERC1, HECA, LEPROTL1, RUNX3, BRD1, ENOX2, TMEM62, RARA, BECN1, ARL8B, TLK2, ALDH1A1, PSMD5, RCOR3, TP53BP2, DPYSL2, POLR2E, DYNLL1, BLNK, OAS1, NADK, CTBP2, BMAL1, TFDP2, IGSF6, LYST, RASSF4, STYXL1, POLR2B, HK3, KDM5A, ZNF451, TBC1D9, MECP2, TAPBPL, RNF115, RGS14, SFMBT1, CD1C, RCAN1, AKR7A2, CUL3, RRP8, PYGL, PHKB, NTHL1, ULK2, STAU1, ZNF212, DCP1A, GMEB2, DCTN6, CARD8, KLHL7, OSTF1, SPOCK2, PPP3CB, IL2RG, PPP1R16B, ATP6V1E1, TNFRSF10C, TASOR, SYF2, SMPD4, HERC4, TTLL5, SNW1, OAS2, VAPB, ADCY7, NDST2, WAPL, RER1, ARPP19, ZZEF1, UBR5, PER2, PRRC2B, LILRA1, DGLUCY, PIK3IP1, RREB1, DPAGT1, VPS26A, ZFP64, TBC1D15, NRDC, SSBP1, CYLD, SPG11, ITGA4, NUP98, ARIH1, CPPED1, SLC38A10, ALG9, PSD4, SUPT16H, WDR26, RAC2, ABRAXAS2, CSNK1D, RSRP1, ZEB1, RAB33A, PARP6, LPGAT1, PILRA, OPN3, RNF4, SLA, NT5E, KLHDC2, NDUFB2, YIF1A, APPBP2, DHRS3, PMS1, TAX1BP1, AQR, BCL2, RTN1, RASA1, GLIPR1, BRAP, FLI1, STRAP, AREL1, CD36, MAT2A, PSME4, S100A9, TBXAS1, RORA, PPP6C, ZNF692, TRIM44, TMEM230, HIVEP1, MCM6, DLD, CCT6B, UBE3A, MSRB2

Column: ncomms8000-s2.xls-Table_11-Unnamed_1
Caption: Supplementary DatasetSupplementary dataset tables
Genes (312): SDC4, AQR, RSRP1, TRIM14, WBP1L, MACROH2A1, PTPRA, CORO7-PAM16, ACYP1, HDDC2, ME2, LILRA1, CYLD, PSD4, MAT2A, UNC45A, ADNP2, TMEM230, RIPOR2, TLK2, SKP1, ZFP64, RAC2, ZNF692, ADGRE2, BECN1, MEGF9, ZEB1, CHKA, DYNLL1, HEMK1, RUNX3, NRDC, ATP2B4, HECA, RMND5B, PRPSAP1, TMEM126B, RASSF4, PSME4, USP25, HK3, TCP1, JAK2, HSD17B4, CKS1B, PIK3IP1, JARID2, DPAGT1, GAB2, GLIPR1, BRAP, CD1C, IL2RG, BRD1, HTATIP2, WIPI2, STRAP, NADK, DHRS3, CBX1, SLA, UBE3A, CGGBP1, ANAPC5, PARP6, SLC9D1, RCAN1, MACF1, RIDA, CX3CR1, TFDP2, POP5, ALG9, DUT, M6PR, NDUFB2, ACOT13, TXNL1, ADCY7, PLXNC1, OAS1, GMPPA, VAPB, NUP43, BTN3A3, TMEM62, PIGF, PHKB, FAM111A, NDRG1, RRP8, TRAPPC12, SYF2, PPP1CA, NTHL1, BMAL1, DLD, YIF1A, CAPZB, DPYSL2, RREB1, ATRX, ARRB1, HERC1, ARIH1, FAHD2A, ARL8B, RNF4, HERC4, TBXAS1, RSU1, TBC1D15, TAX1BP1, PMS1, LSR, POLR2D, HSDL2, ZNF451, CYBB, PPP6C, STX8, TNFRSF10C, HIKESHI, EIPR1, SSBP1, FIG4, PAFAH1B1, GNL3, TASOR, WAPL, KLRF1, PYROXD1, OGG1, DNAJC13, RASA1, KMT5B, RORA, ZZEF1, RNF114, ALDH1A1, MADD, OAS2, ALDH6A1, CD36, LYST, IGSF6, MAPKAPK2, SMC1A, GMEB2, IL32, AOAH, DERA, SUPT7L, OSTF1, SPG11, ZNF212, SFMBT1, AKR7A2, STAU1, CD160, CTBP2, AREL1, ENOX2, MSRB2, NREP, PDE6D, RER1, CSNK1D, IDS, ATP6V1E1, MTCH1, LPGAT1, TMEM14A, SYK, TMEM165, GALNT7, MAST3, GCC2, SEC61A2, RAB33A, FZR1, RAB21, RAB22A, DICER1, MAPRE2, RGS14, NR3C1, NUP98, YWHAB, TTLL5, SUCLG1, ZNF410, WDR26, UBR5, CPPED1, VMP1, GTF2H1, SPOCK2, CUL3, PAK3, POLR2E, TBC1D9, PER2, BICRAL, ARPP19, IQGAP1, PTPN7, ZNF638, PHF1, MCM6, SAR1A, TMEM168, LEPROTL1, LUC7L3, FLI1, RCOR3, CCT6B, PPP3CB, DGLUCY, CACNA2D3, CREBL2, VPS37B, PSMD5, AHCYL1, SF3A2, TPD52, BCL2, ABRAXAS2, PYGL, POLR2B, NDST2, GNS, HCK, ITGA4, PHB1, MCTP1, RTN1, SMARCAL1, ARHGDIA, AUH, RPN2, CASP1, PIAS2, SERINC3, ULK2, PTGES, PRDX2, S100A9, EIF4G3, MARCHF6, DECR1, KDM5A, SUPT16H, VPS45, NT5E, FGL2, KLHDC2, LARP4B, BLNK, OPN3, FCGR3B, LSM4, STYXL1, STK38, DAD1, KIAA0930, HNRNPA2B1, GABPB1, THYN1, CDC16, MECP2, PILRA, ATG2A, CAPG, CD300A, HIVEP1, MXI1, FBXO21, PPP1R7, DCTN6, AZIN1, SLC38A10, VPS26A, KLHL7, TFEC, APPBP2, RGPD5, ADGRE3, ABCA1, CHMP2A, GLG1, ALOX5, YBX1, HSPA9, GZMA, PPP1R16B, CARD8, TRIM44, TP53BP2, SMPD4, RARA, TAPBPL, C1RL, SNW1, USO1, NPL, SINHCAF, COX7A2L, ITGAL, PDLIM5, KRCC1

Column: ncomms8000-s2.xls-Table_12-Table_12_-_Composition_of_the_seasonal_co-regulated_gene_modules_BABYDIET
Caption: Supplementary DatasetSupplementary dataset tables
Genes (55): TRIB1, FPR2, BEST1, CXCR2, LY96, ANXA3, KRT23, CYP4F3, PLXNC1, MANSC1, MSRB1, FFAR2, CLEC4D, ADGRE3, MMP25, NHSL2, KCNJ15, CSF3R, FPR1, GCA, GLT1D1, TLR5, VNN2, STX3, HAL, DOCK5, PROK2, CXCR1, SIGLEC5, WDFY3, F5, MNDA, TRPM6, TNFRSF10C, TECPR2, NIBAN1, QPCT, CLEC4E, MME, STEAP4, GPR141, ALPL, LPCAT2, CEACAM3, IGSF6, SNX10, VMP1, MGAM, FCGR3A, CEACAM1, BCL2A1, ROPN1L, RALB, LIN7A, TREML2

Column: ncomms8000-s2.xls-Table_12-Unnamed_1
Caption: Supplementary DatasetSupplementary dataset tables
Genes (240): FBXO8, ABRAXAS2, CHD2, CDK17, GUF1, SFXN1, DYNC1LI2, MAP4K3, CRY1, CENATAC, ZNF350, KLHL20, SEC24B, USP14, ARIH1, CUL5, UFL1, PRKD3, CTDSPL2, RB1CC1, LRRC8B, RINT1, FAF2, PTBP2, RPRD1B, APPL2, RBAK, KANSL3, GNL3, PPWD1, CHD1, GOSR1, EML4, UBE3A, CNOT6L, TGS1, SUPT16H, STAG2, NSUN3, ANKRD11, AGFG1, DNAJC7, SS18, DCTN6, WASHC5, METTL14, PIK3C2A, KPNA5, ZNF451, RRP8, R3HCC1L, DHX35, WDR33, TCERG1, MIGA1, CAPN7, GABPB1, TUT4, RRN3, MCM6, PRPF40A, SERINC1, MYSM1, ZEB1, DSTYK, COG3, RIF1, DHX36, CEP95, ARHGEF7, UBXN4, ANKRD13C, DNAJB14, RBM26, GOLGB1, TNPO1, GTF3C3, RARS1, CEP120, GOLGA4, TM9SF3, CDC37L1, MCM9, IST1, AREL1, AP1G1, SCO1, CNOT2, RYK, ATP8A1, KLHL24, KDM5B, SMURF1, NUP98, TMEM161B, PEX3, SEPSECS, FHIP2A, YES1, RAB8B, MMADHC, TAF2, ZMYM2, YTHDC2, KIN, RARS2, ICE1, LUC7L2, ARMC8, UBR5, SLC9A6, NDUFAF7, UBR4, STK17A, MRPL39, TASOR2, USP9X, ANKRD12, ZC3H7A, ATP13A3, XPO4, TLK2, MTMR9, FNBP4, MINDY3, ZNF484, STAM, DKC1, KDM5A, ATAD1, REL, HIVEP1, ZNF292, PSMD11, BRD1, SUMO4, RAB12, AQR, ZNF507, ZRANB1, SCAF8, GPATCH8, CHD7, PCM1, ANGEL2, MAPK8, SCAF11, TBC1D23, NUP155, TMEM39A, RIPK1, CCDC93, ZDHHC6, PRRC2C, TNKS2, MED13L, BIRC2, USP47, PDCD4, PSMD5, RNF103, PPM1B, PHF10, MBTD1, FBXO3, ALG5, NOL8, COPB1, HCFC2, RORA, VEZT, TBC1D15, ERMN, INTS14, INO80D, RTTN, ALG9, METTL16, HERC1, SEL1L, SLC49A4, PSMD12, FNIP1, HECTD1, CHD6, SRSF11, BRAF, ERLEC1, CWF19L1, CHD8, OPA1, WASL, DMTF1, RPP30, GPATCH2L, RSF1, FAM169A, BRWD1, ARFGEF2, CRNKL1, PHF3, KDM7A, SGTB, MTF2, RNF216, NUP133, SUPV3L1, BMAL1, NAA25, SRSF4, RBPJ, CUL3, KAT6A, NUP153, RICTOR, MAP3K2, HEATR1, PPIG, KMT2E, DHX29, CCAR1, TRAF3, MED14, USP24, DCAF16, PSME4, SNX9, ARID2, MACO1, TNRC6A, SLC9A8, FYRD1, RBM33, WRN, MFSD8, TRAPPC13, SCML1, G2E3, NEMF, NR2C1

Column: ncomms8000-s2.xls-Table_12-Unnamed_2
Caption: Supplementary DatasetSupplementary dataset tables
Genes (201): LTBR, ATRX, PIP4P2, CALML4, SECTM1, PTEN, GSAP, PCMTD1, PYGL, PTPN18, RGS19, GNS, DPYSL2, JAML, DMXL1, CSF1R, ALOX5, H2BC21, KDM1B, TSPAN2, ADA2, NAGA, CPNE3, FAR2, NADK, FES, GBGT1, GASK1B, ATG16L2, ARHGEF9, KIAA0930, SRGAP2, SIGLEC9, TFEC, ACOT13, CAMK1, FRY, SIRPB2, SIRPD, C1orf162, RIPOR2, C1RL, CREB5, AMPD2, SEMA4A, CASP8AP2, COLGALT1, TMLHE, DYSF, SCARB1, PRKCD, CLN6, SLC2A9, ZCCHC7, AKR1A1, TPI1, FCGR2A, NLRP12, CTSZ, POT1, SAMD3, RAB37, DECR1, TALDO1, CCDC125, CASP1, PDE7A, PIK3AP1, PLOD1, SPTAN1, RASSF4, AGPAT1, CD36, GSN, ARHGEF11, PDLIM2, MEGF9, MYO1F, PILRA, LAT2, RIDA, THEMIS, LARS1, CIDEB, AOAH, TMEM164, SIGLEC7, LRRK1, FGR, SKAP2, FGD2, IPCEF1, RAB3D, GLIPR2, RNASE6, STX7, SLC19A1, RASGRP4, AGTRAP, CDA, CLEC4A, P2RY13, RAB24, MOSPD2, AK9, ATP11A, SLC44A1, UNC93B1, OSTM1, FIG4, PCYOX1L, LRRK2, SIGLEC10, GRK3, SLC38A9, MLKL, ATPSCKMT, RSBN1L, INTS9, SLC27A3, CYSLTR1, STX10, JAK2, NT5DC1, KCTD12, MGST1, REPS2, VASP, PADI4, NFAM1, CYBB, CAPN1, CA5B, CR1, WLS, ACP3, G6PD, CPPED1, RNF170, STK3, NCF2, ACSS2, ANXA4, LILRA6, SPECC1, BICRAL, CYBRD1, LILRB2, ZDHHC21, SHKBP1, HCK, FGL2, COMT, TFB1M, FKBP15, PRCP, MS4A6A, PADI2, HK3, SLC8A1, CHM, GSR, NCF4, HDAC8, RAD50, PLEKHG3, ZNF354A, MBOAT7, RPS6KA3, TLN1, GLB1, TNFSF13B, SYK, TBXAS1, LILRA2, SPTLC2, HRH2, IKBKB, UBN2, LILRB1, ERMP1, ENTPD1, PDSS2, GLIPR1, CLEC12A, RPS6KA4, HIBADH, VKORC1L1, PYCARD, LILRA1, CDK5, MEFV, MICAL2, RTN1, IMPDH1, SLC25A40, PTPN6, ANO10, SLC66A3, LRRCC1, RHOB
